Paper: PMC7982650 (part 10 of 45)
Source: Rummagene, which extracts columns of genes from supplementary tables. Genes are given as human symbols even where the study used another organism, and not in the table's order.

Column: Data_Sheet_2.xlsx-Table_S5-Unnamed_3
Caption: (Ishigaki et al., 2020). The details of the two GWAS data are provided in **Supplementary Table 1**  Click here for additional data file
Genes (1716): A2M, AAK1, AAMDC, AAMP, AASDHPPT, ABHD2, ABI2, ACAD9, ACAN, ACHE, ACO2, ACSL3, ACTA2, ACTB, ACTG1, ACTG2, ACTN1, ACTN4, ACTR6, ACYP1, ADAMTS1, ADAMTS10, ADAMTS12, ADAMTS2, ADAMTS4, ADAMTS9, ADAP2, ADCY3, ADCY5, ADCY6, ADGRA2, ADGRF5, ADGRL3, ADIRF, ADPRS, ADRA2A, ADSS2, AEBP1, AFAP1, AFAP1L2, AGTR1, AHSA1, AIDA, AK1, AKAP12, AKAP6, AKT1S1, AKT3, ALDH1L1, ALDOA, ALKBH7, AMFR, AMIGO2, AMOTL1, AMPH, ANAPC15, ANGPT1, ANGPT2, ANGPTL1, ANGPTL2, ANGPTL4, ANK3, ANKRD29, ANO1, ANO6, ANP32B, ANP32E, ANTXR1, ANXA1, ANXA5, ANXA6, AOC3, AP3B1, AP3D1, AP3M2, APBB1, APOBEC3C, APOL6, APOLD1, APPL1, ARF5, ARF6, ARFGEF2, ARFIP2, ARGLU1, ARHGAP1, ARHGAP10, ARHGAP15, ARHGAP29, ARHGAP42, ARHGAP44, ARHGDIB, ARHGEF17, ARHGEF2, ARHGEF25, ARHGEF7, ARID5A, ARID5B, ARL16, ARL3, ARL6IP4, ARL8B, ARPC2, ARPC5L, ARPP19, ARTN, ASAH1, ASAP2, ASB2, ASNSD1, ASPA, ASPN, ATAD1, ATE1, ATF3, ATG12, ATL1, ATL2, ATN1, ATP10A, ATP1A2, ATP1B2, ATP2A2, ATP2B4, ATP5F1A, ATP6V0D1, ATP6V1D, ATPSCKMT, ATRAID, AUH, AXL, B3GALNT1, B3GAT3, B3GNT2, B3GNT9, BABAM1, BAG1, BANF1, BATF3, BCAM, BCCIP, BCKDHB, BCL2L13, BCL9L, BCS1L, BET1L, BIRC2, BIRC6, BLOC1S1, BLOC1S6, BMERB1, BMI1, BMP1, BNIP2, BRWD1, BTG1, BTG2, BTG3, BZW1, BZW2, C11orf96, C12orf57, C14orf119, C19orf81, C1QBP, C1QTNF1, C1QTNF2, C1QTNF7, C1orf122, C1orf50, C1orf54, C3orf70, C7, C8orf88, C9orf78, CA4, CAB39, CABCOCO1, CABP1, CACNA1A, CACNA1C, CACNA1H, CACNA2D1, CACNB2, CACNB3, CACUL1, CADPS, CALCOCO2, CALD1, CALHM2, CALM1, CALM2, CAMK2N1, CAPRIN1, CAPZA2, CAPZB, CASQ2, CAST, CAV1, CAV2, CAVIN1, CAVIN3, CBFA2T3, CBL, CBLN1, CBX6, CBX7, CC2D2A, CCDC102B, CCDC12, CCDC124, CCDC144A, CCDC184, CCDC25, CCDC3, CCDC50, CCDC59, CCDC74A, CCDC80, CCDC85B, CCDC90B, CCDC92, CCHCR1, CCL2, CCL8, CCM2, CCN1, CCN2, CCND1, CCND2, CCNDBP1, CCNI, CCR10, CCS, CCSER2, CCT4, CCT7, CCT8, CD151, CD164, CD248, CD36, CD44, CD46, CD9, CDC27, CDC34, CDC42, CDC73, CDH11, CDH6, CDIPT, CDKN1C, CDKN2D, CDV3, CEND1, CENPP, CEP126, CEP350, CERCAM, CFAP300, CFAP36, CFL2, CGNL1, CHCHD3, CHMP5, CHN1, CHPF, CHRD, CHST2, CHST3, CHSY1, CHTOP, CIAO2B, CIAPIN1, CILK1, CIRBP, CKB, CKMT2, CLEC11A, CLIP1, CLIP3, CLMN, CLPP, CLSTN2, CLYBL, CMC2, CMTM6, CNBP, CNN1, CNN3, CNOT1, CNTN4, COA8, COASY, COIL, COL12A1, COL13A1, COL14A1, COL18A1, COL1A1, COL1A2, COL3A1, COL4A1, COL4A2, COL4A3, COL5A1, COL5A2, COL5A3, COL6A1, COL6A2, COL6A3, COL9A1, COLEC11, COMMD2, COMMD6, COMMD8, COPB2, COPS2, COPS7A, COQ4, CORO1B, COX11, COX14, COX20, COX4I2, COX7A1, COX7A2, COXFA4L2, CPE, CPEB4, CPSF3, CPSF6, CRBN, CREB5, CRIM1, CRIP1, CRIP2, CRIPT, CRISPLD2, CRNKL1, CRTAP, CRTC3, CRYAB, CSAD, CSDC2, CSE1L, CSNK1D, CSNK1E, CSPG4, CSRNP3, CSRP1, CSRP2, CTBP2, CTDSPL, CTNNA1, CTNNA3, CTNNBL1, CTNND1, CTXN1, CUL3, CUL5, CWC15, CX3CL1, CYBRD1, CYCS, CYGB, CYP4F12, CYP4F3, CYP4X1, CYSTM1, CYTH3, DAAM2, DACT1, DACT3, DALRD3, DAP, DAZAP1, DAZAP2, DBNL, DBT, DCAF10, DCAF11, DCAF8, DCBLD2, DCLK3, DCN, DCTD, DCTN4, DCUN1D1, DCUN1D5, DDA1, DDR2, DDX18, DDX21, DDX24, DDX27, DDX5, DDX54, DEDD, DENND2A, DENND5B, DENR, DES, DGKG, DGKH, DHFR, DHPS, DHRS12, DHX8, DHX9, DIAPH3, DKK3, DLAT, DLC1, DMPK, DNAJA2, DNAJB1, DNAJB5, DNAJC18, DNAJC21, DNAJC27, DNAJC7, DNTTIP1, DOK6, DPH6, DPYSL2, DRAP1, DRC12, DRG1, DST, DSTN, DTWD1, DTX3, DUSP26, DYNC1I2, DYNLL1, DYNLT1, DZIP1, EAPP, EBF1, EBF2, ECM1, ECM2, ECRG4, ECSIT, EDIL3, EDNRA, EDNRB, EEF1A1, EEF2, EFEMP2, EFHD1, EFNB3, EGFLAM, EGFR, EGLN2, EGR1, EHBP1, EHD2, EHD3, EHMT2, EID1, EIF2B1, EIF2B5, EIF2D, EIF3D, EIF3F, EIF3G, EIF4B, EIF4E, EIF4EBP2, ELAVL1, ELK4, ELN, ELOF1, ELOVL1, ELOVL4, ELP2, ELP5, EMC10, EMC6, EMC8, EMILIN1, EMP2, EMP3, ENO2, ENPEP, ENTPD1, ENTPD6, EPAS1, EPB41L1, EPB41L2, EPB41L5, EPHA3, EPHB6, EPHX3, EPN1, EPN2, EPOR, EPS8, EPS8L1, ERH, ERI3, ERLEC1, ESAM, ESD, ESRRA, ESYT1, ETFDH, ETNK1, ETS1, ETV1, EVA1B, EWSR1, EXOC7, EXOSC7, EXOSC8, F11, F2R, FABP4, FABP5, FADS1, FAF1, FAM13C, FAM162B, FAM228B, FAM241A, FAM32A, FARSB, FAS, FASTK, FASTKD4, FAT1, FAU, FBLIM1, FBLN1, FBN1, FBXL13, FBXW5, FBXW7, FCMR, FDFT1, FEM1B, FERMT2, FEZ1, FGF1, FGFR1, FHL2, FHL3, FHL5, FIBP, FIGN, FILIP1, FILIP1L, FIS1, FJX1, FKBP10, FKBP4, FKBP8, FN3KRP, FNDC1, FNDC4, FOS, FOSB, FOXC1, FOXF1, FOXN3, FOXP1, FOXP4, FOXS1, FPGS, FRA10AC1, FRMD3, FRMD4A, FRY, FRZB, FSTL1, FSTL3, FUZ, FXR1, FXYD1, FXYD6, FZD7, G3BP2, GABBR1, GADD45B, GANAB, GAR1, GAS6, GBP2, GEM, GFPT2, GGPS1, GGT5, GID8, GJA4, GJC1, GLI3, GLIPR2, GLIS2, GLRX5, GMPR2, GNAO1, GNAS, GNL2, GOLGA4, GOLGA5, GOLM2, GOLPH3, GORASP2, GOSR1, GPAT2, GPBAR1, GPBP1L1, GPR161, GPR162, GPR176, GPR20, GPR4, GPRC5A, GPX3, GRIK1, GRK5, GRSF1, GSN, GSR, GSS, GSTP1, GTF2A2, GTPBP10, GTPBP4, GUCY1A1, GUCY1A2, GUCY1B1, GYS1, H2AZ2, H6PD, HACD1, HAND2, HAPLN2, HAPLN3, HCFC1R1, HDAC1, HDGFL3, HELZ, HEMK1, HES1, HES4, HEY2, HEYL, HGD, HGF, HGS, HGSNAT, HIC1, HIGD1A, HIGD1B, HIGD2A, HIP1, HK1, HLA-F, HMCES, HMGB1, HMGB2, HMOX2, HNF1A, HNRNPA1, HNRNPA3, HNRNPAB, HNRNPC, HNRNPU, HOXB2, HOXB3, HOXB4, HRC, HSBP1, HSD17B12, HSDL2, HSP90AA1, HSPA12A, HSPA4, HSPA6, HSPB1, HSPB2, HSPB6, HSPB7, HSPB8, HYI, ID1, ID3, ID4, IDH3A, IDH3B, IFI27L1, IFI27L2, IFITM1, IFNAR1, IFT20, IFT25, IFT57, IFTAP, IGFBP4, IGFBP5, IGFBP6, IGFBP7, IKZF4, IL33, IL34, ILK, IMMP1L, IMMP2L, IMMT, IMPDH2, INAFM1, INHBA, INKA2, INO80C, INPP4B, INPP5A, INSIG2, INTS11, IPO5, IQGAP1, IRAG1, IRS1, ISCA1, ISLR, ISYNA1, ITFG1, ITGA1, ITGA3, ITGA7, ITGA8, ITGAV, ITGB1, ITIH5, ITM2C, ITPR1, IWS1, JAG1, JAM3, JMY, JOSD2, JPH2, JUN, JUNB, JUND, KANK2, KAZN, KCMF1, KCNA5, KCNAB1, KCNB1, KCNC4, KCNE4, KCNK17, KCNMB1, KCNS3, KDELR1, KGD4, KHDC4, KHDRBS3, KIAA0040, KIAA0232, KIF5C, KIRREL1, KLC1, KLHDC10, KLHDC2, KLHDC8B, KLHL20, KLHL21, KLHL23, KLHL24, KPNA1, KPNB1, KRAS, KRR1, KRT10, KXD1, LAMA3, LAMA4, LAMA5, LAMB2, LAMC3, LAMTOR3, LAMTOR4, LAMTOR5, LARP1B, LARP6, LARS1, LASP1NB, LBH, LCAT, LDAF1, LDB3, LDHB, LETMD1, LGALS1, LGALS3BP, LGALSL, LGI2, LGI4, LGR6, LHFPL6, LHX2, LIMS1, LIMS2, LIN7A, LINGO1, LLPH, LMBRD2, LMNA, LMO4, LMOD1, LNP1, LONP2, LOXL1, LOXL2, LPL, LPP, LRMDA, LRRC10B, LRRC17, LRRC32, LRRC41, LRRC47, LRRC49, LRRC4B, LSAMP, LSM10, LSM3, LSM7, LTBP1, LTBP4, LTBR, LYPD1, LYRM1, LYSET, LZIC, LZTS1, MAFF, MAGI2, MAGOH, MAML2, MAN1B1, MAP1A, MAP1B, MAP1LC3A, MAP1LC3B, MAP3K20, MAP3K7CL, MAP4, MAP9, MAPK1, MAPK10, MAPRE2, MARK1, MARVELD1, MAT2B, MAZ, MBD2, MCAM, MCAT, MDM2, MDM4, MEAF6, MED10, MED13, MED28, MED29, MEF2C, MEF2D, MEIS3, MEOX2, METAP1, METTL5, MFAP4, MFGE8, MGAT3, MGP, MGST3, MICAL1, MICOS13, MIEF1, MIF4GD, MLF1, MLF2, MLLT10, MLLT11, MLXIPL, MLYCD, MOB3B, MOK, MORN2, MPRIP, MRGPRF, MRPL1, MRPL16, MRPL20, MRPL43, MRPL47, MRPL49, MRPL50, MRPS5, MRPS9, MSC, MSH3, MSL1, MSRB3, MT1E, MT1M, MT2A, MTCL2, MTERF2, MTG2, MTHFD2, MTIF3, MTLN, MTMR10, MTRES1, MTRFR, MVB12A, MVD, MVK, MX2, MXRA7, MXRA8, MYADM, MYC, MYG1, MYH11, MYH14, MYL4, MYL6, MYL9, MYLIP, MYLK, MYO1B, MYO1C, MYOCD, MYOF, MYOZ1, MZT2B, NAA38, NAB1, NAGLU, NAP1L1, NAP1L5, NAPA, NARS1, NBL1, NBR1, NCBP2, NCK2, NCKAP5, NDN, NDUFA10, NDUFA12, NDUFA5, NDUFA8, NDUFAF2, NDUFS3, NDUFS7, NDUFS8, NDUFV1, NEK7, NELFCD, NES, NET1, NEURL1B, NEXN, NFASC, NFATC4, NFIB, NFIX, NGF, NGFR, NIBAN1, NID2, NIPA2, NIPSNAP3A, NME4, NOL12, NOP56, NOSIP, NOTCH3, NPLOC4, NPNT, NR1D2, NR1H3, NR2F2, NR4A1, NRARP, NRBP1, NRDC, NREP, NRGN, NRIP2, NRXN3, NSA2, NSD3, NSFL1C, NSMCE1, NSMCE4A, NT5C, NT5DC2, NTF3, NTMT1, NTN4, NTRK2, NTRK3, NUB1, NUBP2, NUCB1, NUDC, NUDT2, NUDT22, NUDT4, NXN, NXPH3, NXPH4, OAT, OAZ2, ODAD3, ODC1, OGDHL, OLA1, OLFML1, OLFML2A, OLFML2B, OLFML3, OPA1, OR51E1, ORAI3, ORMDL1, OSBPL1A, OTUB1, OTUD6B, OXCT1, P2RX1, PA2G4, PACSIN2, PAFAH1B2, PAIP2, PALLD, PAM, PAMR1, PANK1, PAPOLA, PARD6G, PARK7, PARL, PARM1, PARVA, PAXX, PBX1, PBX2, PBXIP1, PCDH18, PCDH7, PCDH9, PCMTD1, PCNA, PCYOX1, PDCD10, PDCD5, PDCD6IP, PDE1A, PDE1B, PDE1C, PDE3A, PDE4C, PDE5A, PDGFA, PDGFRB, PDHB, PDHX, PDK2, PDLIM2, PDLIM3, PDLIM5, PDLIM7, PDXDC1, PDXK, PDZRN4, PEAK1, PEAR1, PEF1, PELI2, PET100, PET117, PFDN4, PFDN5, PFKP, PFN1, PFN2, PGAM2, PGF, PGM5, PHAX, PHF5A, PHKB, PHLDA1, PHLDA2, PHLDA3, PHLDB1, PHYKPL, PINLYP, PIP5K1B, PJA2, PKD2, PKIG, PKM, PLA2G12A, PLA2G5, PLAC9, PLAGL1, PLAT, PLCB4, PLCE1, PLCL1, PLEKHA4, PLEKHA5, PLEKHG2, PLEKHH2, PLEKHH3, PLEKHO1, PLGLB1, PLN, PLXDC1, PMEPA1, PMP22, PMPCB, PNISR, PNKD, PNMA1, PNRC1, PODXL2, POGLUT3, POLD2, POLE3, POLE4, POLR2C, POLR2G, POLR2I, POLR2J, POPDC2, POSTN, PPARA, PPHLN1, PPIC, PPIE, PPIL3, PPM1A, PPM1L, PPP1CC, PPP1R12A, PPP1R12B, PPP1R14A, PPP1R15A, PPP2CA, PPP2R1A, PPP2R5A, PPP2R5C, PPP4R2, PPP6C, PPP6R2, PRCD, PRDM16, PRELID3B, PRELP, PRICKLE2, PRKAA1, PRKAG1, PRKAR2A, PRKG1, PRMT2, PROCR, PRP4K, PRPF18, PRPF31, PRPF38A, PRPF40A, PRPF6, PRR16, PRRC2C, PRRT2, PRRX1, PRSS23, PRSS35, PRTFDC1, PSMB6, PSMC1, PSMC3, PSMC5, PSMC6, PSMD2, PTBP1, PTCD3, PTGER3, PTGES3L, PTGIR, PTH1R, PTK2, PTMA, PTN, PTOV1, PTP4A2, PTP4A3, PTPMT1, PTPN11, PTPRD, PTPRS, PTRH1, PTRHD1, PUM1, PWP1, PXDN, PYGM, PYURF, RAB14, RAB18, RAB31, RAB34, RAB3D, RAB3GAP2, RAB6B, RABGAP1, RABL3, RAC1, RAD50, RANBP1, RAP2A, RARB, RASA4, RASAL2, RASD2, RASGRP2, RASL11A, RASL12, RBFA, RBFOX2, RBM22, RBM24, RBM27, RBM42, RBMS1, RBMS3, RBP1, RBPMS, RBPMS2, RCAN2, RCN1, RCOR3, RCSD1, RDH11, REEP1, REEP3, REM1, REN, RERG, RERGL, RETREG2, RETREG3, REXO2, RFC1, RFNG, RFXANK, RGMA, RGS16, RGS4, RGS5, RGS6, RHBDD2, RHBDL2, RHOBTB3, RIPOR2, RIPOR3, RMND5B, RNASEH1, RNASEH2C, RNF103, RNF14, RNF150, RNF152, RNF167, RNF180, RNF19A, RNF24, RNH1, RNMT, RO60, ROCK1, RORA, RPF1, RPL13A, RPL21, RPL26, RPL3, RPL34, RPL35A, RPL41, RPL5, RPP14, RPP38, RPS15A, RPS27, RPS27A, RPS3, RPS6, RPS7, RPS8, RRAD, RRAS, RRP7A, RRP8, RTCA, RTF2, RTRAF, RUNX1T1, RUVBL2, RXRA, RYR2, S100A11, S100A3, S100A4, S100A6, S1PR3, SAP18, SAP30BP, SAR1A, SCAP, SCARF2, SCD5, SCFD1, SCN4B, SCOC, SCRN1, SDAD1, SDHAF2, SDR39U1, SEC61G, SECISBP2, SELENOM, SELENOW, SEMA5A, SEMA5B, SEPHS1, SERBP1, SERPINB6, SERPINE2, SERPINH1, SERPINI1, SERTAD1, SET, SETBP1, SF3B1, SF3B4, SF3B6, SFT2D2, SGCA, SGCB, SGCE, SGIP1, SH3RF3, SHFL, SIRT7, SLBP, SLC12A2, SLC13A5, SLC16A12, SLC16A4, SLC22A17, SLC25A11, SLC25A16, SLC25A25, SLC25A36, SLC25A42, SLC2A3, SLC2A4, SLC2A4RG, SLC30A5, SLC35F5, SLC35H1, SLC38A10, SLC38A11, SLC39A14, SLC43A1, SLC5A6, SLC6A9, SLC75A1, SLC7A2, SLC8A1, SLCO1C1, SLCO3A1, SLIT3, SLTM, SLU7, SLX9, SMARCC1, SMARCD3, SMC3, SMDT1, SMIM11, SMIM26, SMIM7, SMOC2, SMTN, SMUG1, SNAPIN, SNCG, SNRPB, SNRPB2, SNRPD2, SNU13, SNUPN, SNX1, SNX17, SNX21, SNX27, SOBP, SOCS3, SOD3, SON, SORBS1, SORBS2, SORBS3, SORT1, SOX6, SP100, SPAG7, SPARC, SPARCL1, SPART, SPECC1, SPEG, SPRY1, SPSB3, SPTB, SPTBN1, SPTSSA, SREK1IP1, SRFBP1, SRP14, SRP68, SRSF2, SRSF3, SRSF7, SRSF9, SSB, SSBP2, SSNA1, SSPN, SSTR2, ST6GAL2, ST6GALNAC6, STAMBP, STARD4, STAU2, STEAP4, STK25, STK3, STK38L, STMN3, STON1, STRAP, STUB1, STUM, STX10, STX4, STX5, SUGT1, SUMF2, SURF2, SUSD2, SUSD5, SV2A, SVIL, SWI5, SYDE1, SYNCRIP, SYNE1, SYNE2, SYNGAP1, SYNJ2BP, SYNM, SYNPO2, SYPL1, SYS1, SYT11, SYTL2, TACC1, TAF1D, TAF7, TAGLN, TAX1BP1, TAX1BP3, TBC1D1, TBX2, TCERG1, TCF15, TCF21, TCF4, TCF7L1, TCIM, TCP1, TCTN3, TERF1, TESC, TEX261, TGFB1I1, TGFB2, TGFB3, THAP7, THBS1, THBS2, THBS4, THRA, THUMPD3, THY1, THYN1, TIAL1, TIMMDC1, TIMP2, TIMP4, TINAGL1, TJP1, TLCD5, TLE4, TLN1, TM2D1, TMA16, TMEM108, TMEM129, TMEM165, TMEM167B, TMEM203, TMEM245, TMEM256, TMEM51, TMEM63B, TMEM69, TMEM74B, TMEM98, TMOD3, TNC, TNFAIP6, TNFRSF1A, TNFSF12, TNIP1, TNNC2, TNPO1, TNRC6C, TNS1, TOB1, TOMM40, TOMM7, TOP1, TOR1A, TOX4, TP53I11, TP53INP2, TPBG, TPM1, TPM2, TPM4, TPPP3, TPR, TRAF4, TRAF5, TRAF7, TRAPPC2L, TRIB2, TRMT10C, TRMT112, TRMT13, TRMT6, TRMT9B, TRPC6, TRPT1, TRPV2, TSC22D1, TSG101, TSLIG1, TSNAX, TSPAN3, TSPYL1, TSPYL4, TSPYL5, TTC1, TTC3, TTLL7, TTYH1, TUBA1A, TUBB6, TUBGCP2, TUSC1, TUSC3, TWF1, TWSG1, TZMP1, U2SURP, UACA, UBA2, UBAP2L, UBB, UBE2B, UBE2E2, UBE2R2, UBE3A, UBE3C, UBFD1, UBL3, UBL7, UBLCP1, UBQLN4, UBXN6, UFD1, UFL1, UNC5C, UPF2, UPF3A, UQCC1, UQCC3, UQCRC1, UQCRC2, URM1, UROD, USE1, USF3, USP14, USP40, USP8, UTP11, UTRN, VAMP2, VAPA, VASN, VCL, VDAC2, VGLL3, VIM, VIPR1, VIPR2, VLDLR, VPS35, VPS41, VPS51, VPS72, VSTM4, VTI1B, WASL, WDR1, WDR33, WDR46, WDR70, WDR83OS, WEE1, WFDC1, WLS, WNK1, WNT6, WSB2, WTIP, XRCC6, XRN2, XTBD1, YAP1, YBX3, YIPF4, YIPF5, YME1L1, YPEL4, YTHDF2, YWHAQ, YY1AP1, ZBTB10, ZBTB44, ZBTB7C, ZC3H11A, ZC3H15, ZC3H6, ZCCHC10, ZCCHC2, ZCCHC7, ZDHHC3, ZDHHC4, ZEB2, ZFAND2B, ZFAND5, ZFHX3, ZFP36, ZFPL1, ZFR, ZFYVE19, ZMAT2, ZNF106, ZNF154, ZNF207, ZNF226, ZNF280D, ZNF385D, ZNF423, ZNF444, ZNF511, ZNF524, ZNF532, ZNF580, ZNF593, ZNF652, ZNF655, ZNF677, ZNF684, ZNF770

Column: Data_Sheet_2.xlsx-Table_S5-Unnamed_4
Caption: (Ishigaki et al., 2020). The details of the two GWAS data are provided in **Supplementary Table 1**  Click here for additional data file
Genes (1748): A1BG, A1CF, AADAC, ABAT, ABCA5, ABCA6, ABCB1, ABCB4, ABCC2, ABCC3, ABCC6, ABCD3, ABCF1, ABCG5, ABHD14B, ABT1, ACAA1, ACAA2, ACADM, ACADSB, ACAT1, ACAT2, ACBD3, ACMSD, ACO1, ACOT12, ACOT13, ACOT4, ACOT8, ACOX1, ACOX2, ACP1, ACSL1, ACSM2A, ACSM2B, ACSM5, ACSS3, ADGRV1, ADH1A, ADH1B, ADH4, ADH5, ADH6, ADHFE1, ADI1, ADIPOR1, ADK, ADRM1, AFM, AFMID, AGMAT, AGMO, AGPAT1, AGPAT2, AGT, AGTR1, AGXT, AGXT2, AHCY, AHSG, AIFM2, AIG1, AIMP1, AIMP2, AK2, AK3, AK4, AKAP1, AKR1A1, AKR1B10, AKR1B15, AKR1C1, AKR1C2, AKR1C3, AKR1C4, AKR7A2, AKR7A3, ALAD, ALAS1, ALB, ALDH1A1, ALDH1B1, ALDH2, ALDH3A2, ALDH4A1, ALDH5A1, ALDH6A1, ALDH7A1, ALDOB, ALG14, ALG3, ALG5, ALG8, ALKBH2, AMBP, AMDHD1, AMT, ANAPC11, ANAPC13, ANG, ANGPTL3, ANGPTL4, ANGPTL8, ANKRD46, ANP32A, ANPEP, ANTKMT, ANXA10, ANXA4, ANXA7, ANXA9, AOX1, AP1S1, AP3S1, APCS, APEH, APEX1, APH1A, APIP, APMAP, APOA1, APOA2, APOA5, APOB, APOC1, APOC2, APOC3, APOE, APOF, APOH, APOM, APRT, AQP11, AQP3, AQP9, ARF1, ARF4, ARG1, ARL1, ARL4D, ARLN, ARMC1, ARMC10, ARPC1A, ARV1, ASGR1, ASGR2, ASL, ASPDH, ASPH, ASPSCR1, ASS1, ATAD2, ATF5, ATF6, ATF6B, ATF7IP2, ATIC, ATOX1, ATP1B1, ATP5F1A, ATP5F1B, ATP5F1C, ATP5F1D, ATP5IF1, ATP5MC1, ATP5MC3, ATP5ME, ATP5MF, ATP5MJ, ATP5MK, ATP5PB, ATP5PD, ATP5PF, ATP5PO, ATP6V0B, ATP6V0E2, ATP6V1C1, ATP6V1H, AUP1, AURKAIP1, AZGP1, AZIN1, BAAT, BAG2, BAG4, BAG6, BAIAP2L1, BANF1, BCCIP, BCHE, BCL2L10, BDH1, BHMT, BHMT2, BKGD, BNIP3, BOD1, BOLA1, BOLA3, BORCS7, BPHL, BPNT2, BRF2, BRIX1, BROX, BTD, BTF3, BYSL, C15orf40, C15orf61, C18orf32, C1D, C1QBP, C1R, C1S, C1orf115, C1orf122, C1orf35, C1orf53, C2, C2orf72, C3, C4BPA, C4BPB, C5, C5orf15, C6, C6orf136, C6orf89, C8A, C8B, C8G, C8orf33, C8orf76, C8orf82, CADM1, CALR, CANX, CAP2, CAT, CBR1, CBR4, CBS, CCDC124, CCDC167, CCDC47, CCNB1IP1, CCNC, CCNG1, CCS, CCT2, CCT3, CCT5, CCT6A, CCT7, CCT8, CDC37L1, CDC5L, CDH1, CDH2, CDHR5, CDK5RAP3, CDO1, CEBPA, CEBPB, CEBPD, CEBPG, CENPV, CERS2, CERS4, CES1, CES2, CFAP68, CFB, CFH, CFHR1, CFHR2, CFHR3, CFHR4, CFHR5, CFI, CFL2, CGN, CHCHD1, CHCHD10, CHCHD2, CHCHD4, CHCHD5, CHCHD7, CHDH, CHI3L1, CHMP2A, CHMP4C, CHP1, CHPF, CHPT1, CHST13, CIAO2A, CIAO2B, CIB1, CIDEB, CILK1, CISD1, CISD2, CKS1B, CLDN1, CLDN3, CLDN7, CLINT1, CLNS1A, CLPTM1, CLPTM1L, CLTC, CLU, CLYBL, CMAS, CMBL, CMC1, CMPK1, CMSS1, CMTM8, CNIH1, CNIH4, CNPY2, COA3, COA4, COA5, COA6, COBLL1, COMMD3, COMMD4, COMMD5, COMT, COMTD1, COPA, COPE, COPRS, COPS5, COPZ1, COQ5, COQ8A, COQ9, COX14, COX20, COX5A, COX5B, COX6A1, COX6B1, COX6C, COX7A2, COX7A2L, COX7C, COX8A, COXFA4, CP, CPB2, CPN2, CPNE3, CPQ, CPS1, CRB3, CREB3L3, CRELD2, CRIP3, CRIPT, CRIPTO, CRLS1, CRP, CRYAA, CRYL1, CRYZ, CSNK2B, CTH, CTSF, CUTA, CXADR, CXCL2, CXXC5, CYB561D2, CYB5A, CYB5R1, CYC1, CYCS, CYP27A1, CYP2A6, CYP2C18, CYP2C8, CYP2C9, CYP2D6, CYP2E1, CYP2J2, CYP39A1, CYP3A5, CYP4A11, CYP4A22, CYP4F11, CYP4F2, CYP7A1, DAD1, DAO, DAP3, DAXX, DBI, DBNDD1, DCAF13, DCAF6, DCPS, DCXR, DDIT3, DDOST, DDRGK1, DDT, DECR1, DECR2, DEFB1, DENND10, DEPTOR, DERL1, DESI1, DEXI, DGAT1, DGAT2, DGCR6L, DHCR24, DHCR7, DHRS2, DHRS3, DHRS4L2, DHRS7, DHTKD1, DHX29, DIAPH1, DIO1, DMGDH, DNAJB11, DNAJB9, DNAJC19, DNAJC22, DNAJC25, DNAJC3, DNPEP, DNPH1, DPAGT1, DPH3, DPM3, DPP4, DPY30, DPYS, DSP, DST, DUS1L, DUSP23, DUSP3, EAPP, EBAG9, EBNA1BP2, EBPL, ECE2, ECH1, ECHDC2, ECHDC3, ECHS1, ECI1, ECI2, EEF1D, EEF1E1, EFNA1, EFR3A, EGLN1, EHHADH, EI24, EIF2A, EIF2AK1, EIF3E, EIF3H, EIF3I, EIF3M, EIF4E2, EIF4EBP1, EIF4G1, EIF5, EIF6, ELF3, ELOC, ELOVL2, ELOVL5, ELOVL6, EMC2, EMC3, EMC4, EMC7, EMG1, ENAH, ENDOG, ENO1, ENPP1, ENSA, ENTPD5, ENY2, EPHX1, EPHX2, EPRS1, EPS8L2, ERAL1, ERBB3, ERG28, ERGIC1, ERGIC3, ERH, ERICH5, ERLIN2, ERP29, ERRFI1, ESD, ESPN, ETFA, ETFB, ETFRF1, ETHE1, ETNK2, ETNPPL, EVA1A, EXOSC4, EXOSC5, EXT1, F10, F11R, F12, F13B, F2, F5, F7, FABP1, FAH, FAHD1, FAM162A, FAM174A, FAM174C, FAM50B, FAM8A1, FARS2, FASN, FASTK, FBP1, FBXL6, FBXO17, FBXO2, FBXO22, FBXO7, FBXO9, FDPS, FDX1, FETUB, FGA, FGB, FGF21, FGFR4, FGG, FGGY, FGL1, FH, FHIT, FIS1, FKBP11, FKBP2, FKBP3, FKBP5, FKBP8, FLAD1, FLNC, FLOT1, FMO3, FMO5, FN1, FNTA, FOXA2, FOXA3, FOXP4, FSAF1, FST, FTCD, FTH1, FTL, FUCA2, FUOM, FURIN, G6PC1, GADD45A, GALE, GALK1, GALT, GAMT, GAPDH, GAS2, GATD3, GATM, GC, GCAT, GCDH, GCHFR, GCKR, GCLC, GCLM, GCSH, GDF15, GET1, GFER, GFUS, GGCT, GGCX, GGH, GHITM, GLI4, GLMP, GLO1, GLRX2, GLRX5, GLT8D1, GLTPD2, GLUD1, GLUL, GLYAT, GLYATL1, GLYCTK, GMDS, GMNN, GNL3, GNMT, GNPAT, GNPNAT1, GOLT1A, GOT1, GOT2, GPAA1, GPAM, GPANK1, GPATCH4, GPC6, GPLD1, GPS1, GPT, GPT2, GPX2, GPX3, GPX4, GRB14, GRHPR, GRINA, GRPEL1, GRTP1, GSDMD, GSTA1, GSTA2, GSTA4, GSTK1, GSTO1, GTF2A2, GTF2H5, GTF3A, GUCD1, GUK1, H1-2, H2AC6, H2BC12, HAAO, HABP2, HACD2, HACD3, HACL2, HADH, HADHA, HADHB, HAGH, HAL, HAO1, HAX1, HDDC3, HDGF, HDHD3, HDLBP, HEBP2, HEXB, HHEX, HIBADH, HIBCH, HIGD1A, HIGD2A, HINT1, HINT2, HJV, HLF, HM13, HMBS, HMGA1, HMGCL, HMGCS1, HMGCS2, HNF4A, HOOK1, HP, HPD, HPGD, HPN, HPR, HPX, HRCT1, HSBP1L1, HSD17B11, HSD17B13, HSD17B2, HSD17B4, HSD17B6, HSD17B7, HSD17B8, HSDL2, HSF1, HSP90AB1, HSP90B1, HSPA5, HSPA9, HSPBP1, HSPE1, HTATIP2, HYAL1, HYI, IARS2, IDH1, IDH2, IDI1, IFRD2, IFT25, IGFBP1, IGFBP2, IGSF8, IL32, IL6R, ILF2, ILRUN, IMMP1L, IMMP2L, IMP3, IMP4, IMPA1, INSIG1, IQGAP2, IRF2BP2, IRF6, IRS2, ISCA1, ISCA2, ISOC1, ISOC2, ITIH1, ITIH2, ITIH4, ITPA, IVD, JAGN1, JTB, KANK1, KARS1, KCNC2, KCNJ8, KCTD3, KDELR2, KGD4, KHDRBS3, KHK, KIF21A, KIF22, KLB, KLC4, KLF15, KLHDC2, KLHDC3, KLKB1, KNG1, KRT18, KRT7, KRT8, KRTCAP2, LACTB2, LAD1, LAMP1, LAMTOR2, LAPTM4B, LARP4, LASP1, LBP, LCN2, LDHA, LDHD, LDLRAD4, LEAP2, LECT2, LEPR, LGALS4, LGR4, LHPP, LIN7A, LIPC, LLGL2, LMAN1, LMAN2, LMO7, LPCAT3, LPGAT1, LPIN2, LRATD2, LRG1, LRPPRC, LRRC59, LRRC61, LSM1, LSM2, LSM3, LSM4, LSM5, LSR, LTAP1, LYPLA1, LYPLAL1, LYRM4, MACO1, MAD2L1BP, MAD2L2, MAF1, MAGOHB, MAL2, MALSU1, MAN1A1, MANF, MAPK14, MAPK6, MARVELD2, MASP2, MAT1A, MBL2, MCCC2, MCFD2, MCRIP2, MCUR1, MDH1, MDH2, MDK, MEA1, MEAF6, MED30, MED8, MESD, MESP1, MET, METTL23, METTL26, METTL5, MGAT4B, MGMT, MGST1, MGST2, MIA3, MICOS13, MIEN1, MIF, MKKS, MLEC, MLF2, MLIP, MLX, MMAB, MMADHC, MMUT, MOCS1, MOCS2, MPC1, MPC2, MPI, MPLKIP, MPST, MRFAP1, MRPL1, MRPL10, MRPL11, MRPL12, MRPL13, MRPL14, MRPL15, MRPL16, MRPL19, MRPL2, MRPL21, MRPL22, MRPL23, MRPL24, MRPL27, MRPL28, MRPL3, MRPL34, MRPL35, MRPL36, MRPL37, MRPL4, MRPL40, MRPL41, MRPL42, MRPL43, MRPL44, MRPL46, MRPL47, MRPL51, MRPL52, MRPL54, MRPL55, MRPL57, MRPL58, MRPL9, MRPS10, MRPS11, MRPS12, MRPS14, MRPS15, MRPS16, MRPS18A, MRPS18B, MRPS18C, MRPS22, MRPS23, MRPS25, MRPS26, MRPS28, MRPS30, MRPS31, MRPS33, MRPS34, MRPS35, MRPS5, MRPS7, MRS2, MSMO1, MSRB1, MSRB2, MST1, MTCH1, MTCH2, MTDH, MTERF3, MTFR1, MTHFS, MTMR4, MTSS1, MTTP, MTX1, MYC, MYDGF, MYO1B, MZT2A, MZT2B, NAA20, NADK2, NAGS, NAPRT, NARS1, NAT8, NAXE, NCBP2AS2, NCOA2, NDFIP1, NDFIP2, NDUFA10, NDUFA12, NDUFA2, NDUFA3, NDUFA5, NDUFA6, NDUFA8, NDUFA9, NDUFAB1, NDUFAF1, NDUFAF2, NDUFAF3, NDUFAF6, NDUFAF8, NDUFB1, NDUFB10, NDUFB3, NDUFB4, NDUFB5, NDUFB6, NDUFB7, NDUFB9, NDUFC1, NDUFC2, NDUFS2, NDUFS3, NDUFS4, NDUFS6, NDUFS7, NDUFS8, NDUFV1, NDUFV2, NDUFV3, NELFE, NENF, NEU1, NEU4, NFKBIL1, NHERF1, NHP2, NIFK, NIPAL2, NIPSNAP1, NIT1, NIT2, NLN, NME1, NME1-NME2, NME4, NNMT, NNT, NOL7, NOP16, NOPCHAP1, NPM1, NPW, NQO1, NQO2, NR0B2, NR1H4, NR1I3, NR2F6, NRBP2, NSMCE1, NSMCE2, NSUN6, NT5C, NT5C3B, NTAQ1, NTHL1, NTPCR, NUBP2, NUCB2, NUCKS1, NUDC, NUDCD1, NUDCD2, NUDT16, NUDT16L1, NUDT3, NUDT5, NUDT7, NUPR1, OAF, OARD1, OCEL1, OCIAD1, OCIAD2, OCLN, ODC1, OLA1, OLFM2, ONECUT1, ONECUT2, OPLAH, ORM1, ORM2, ORMDL2, ORMDL3, OS9, OSGIN1, OSTC, OXA1L, OXLD1, P4HB, PAH, PAICS, PAIP1, PAIP2, PAK1IP1, PANK3, PAQR9, PARK7, PC, PCBD1, PCCA, PCCB, PCGF5, PCK1, PCK2, PCSK6, PCTP, PCYOX1, PCYT2, PDCD5, PDCD6, PDIA3, PDIA4, PDIA6, PDLIM1, PDZK1, PDZK1IP1, PEBP1, PECR, PEMT, PEPD, PERP, PEX11A, PEX16, PEX19, PEX2, PEX6, PFDN2, PFDN6, PGLYRP2, PGM1, PGRMC2, PHB1, PHB2, PHF20L1, PHF3, PHPT1, PHYH, PIGP, PIGT, PIH1D1, PIPOX, PKLR, PLA2G12A, PLA2G12B, PLCXD2, PLG, PLIN5, PLPBP, PLPP5, PLPPR1, PMF1, PMM1, PMPCA, PMVK, PNKD, PNPO, POLD2, POLD4, POLDIP2, POLR1C, POLR1H, POLR2E, POLR2F, POLR2H, POLR2I, POLR2J, POLR2K, POLR2L, POLR3GL, PON1, PON2, PON3, POP5, POP7, POR, PPA1, PPA2, PPARGC1A, PPIB, PPIC, PPIF, PPIL1, PPP1R11, PPP1R14B, PPP1R16A, PPP1R1A, PPP1R3C, PPP1R3G, PPP2R5A, PPP4R2, PRADC1, PRAP1, PRDX1, PRDX2, PRDX3, PRDX5, PRDX6, PRELID1, PRG4, PRICKLE4, PRKAB2, PRKCSH, PRKDC, PROC, PRODH2, PROS1, PROX1, PRPSAP1, PRXL2A, PSAT1, PSMA1, PSMA3, PSMA4, PSMA5, PSMB1, PSMB2, PSMB4, PSMB5, PSMB7, PSMC2, PSMC3, PSMC4, PSMC5, PSMC6, PSMD11, PSMD12, PSMD14, PSMD2, PSMD3, PSMD4, PSMD6, PSMD7, PSMD8, PSME3, PSMF1, PSMG1, PSMG4, PTDSS1, PTGES2, PTGES3, PTGR1, PTOV1, PTP4A1, PTPRF, PTRH2, PTS, PUF60, PUS3, PXMP2, PYCR1, PYCR3, PYGL, QDPR, QPRT, RAB11FIP1, RAB13, RAB17, RAB1A, RAB2A, RAB4A, RAB5IF, RABEPK, RABGGTB, RABIF, RAC3, RAD21, RAD23B, RALGPS2, RAMAC, RAMP1, RANBP1, RARRES2, RARS1, RASSF7, RB1CC1, RBCK1, RBIS, RBKS, RBM42, RBP4, RBP5, RCL1, RDH10, RDH16, REEP5, REEP6, REPIN1, RER1, RFC1, RGS14, RHOBTB3, RHOD, RHOU, RIDA, RING1, RIOK1, RITA1, RMDN1, RNF139, RNF170, RNF181, RNF187, RNF5, RNPEP, ROMO1, RORC, RPA3, RPF2, RPL10A, RPL17, RPL19, RPL26L1, RPL30, RPL7, RPL7L1, RPL8, RPLP0, RPP21, RPP25L, RPP40, RPS10, RPS14, RPS18, RPS19BP1, RPS20, RPS26, RPUSD3, RRBP1, RRP15, RRP36, RRS1, RSL1D1, RSL24D1, RTP3, RUVBL2, RXRB, S100A14, S100P, SAA4, SACK1H, SAR1B, SARDH, SAT2, SAYSD1, SBDS, SC5D, SCAMP3, SCAND1, SCARB1, SCCPDH, SCD, SCP2, SCRIB, SCRN2, SDC1, SDC2, SDC4, SDF2L1, SDHA, SDHAF3, SDHB, SDHC, SDHD, SDS, SDSL, SEC11A, SEC11C, SEC14L2, SEC16B, SEC24A, SEC61B, SEC63, SEL1L, SELENBP1, SELENOH, SELENOP, SELENOS, SEPHS2, SERINC2, SERPINA1, SERPINA10, SERPINA11, SERPINA4, SERPINA5, SERPINA6, SERPINB1, SERPINC1, SERPIND1, SERPINF1, SERPINF2, SERPING1, SETD7, SF3B4, SF3B5, SF3B6, SFXN4, SHARPIN, SHMT1, SHMT2, SHROOM1, SIAH2, SIGIRR, SIGMAR1, SIL1, SIRT5, SIVA1, SKIC8, SKP1, SLC10A1, SLC16A1, SLC17A2, SLC17A3, SLC17A4, SLC17A9, SLC22A1, SLC22A7, SLC25A1, SLC25A13, SLC25A15, SLC25A18, SLC25A26, SLC25A33, SLC25A39, SLC25A4, SLC27A2, SLC27A5, SLC29A1, SLC2A2, SLC30A1, SLC30A10, SLC33A2, SLC35B1, SLC35B2, SLC35B3, SLC35C1, SLC37A4, SLC38A4, SLC39A1, SLC39A14, SLC39A5, SLC39A7, SLC43A1, SLC50A1, SLC51A, SLC66A2, SLC67A1, SLC6A1, SLC7A9, SLCO1B1, SLIRP, SLPI, SMCO4, SMDT1, SMIM1, SMIM13, SMIM14, SMIM15, SMIM20, SMIM26, SMIM29, SMLR1, SMYD2, SNAP29, SNAP47, SNAPC5, SNAPIN, SNF8, SNORC, SNRNP25, SNRNP48, SNRPA1, SNRPC, SNRPD3, SNRPE, SNRPF, SNRPG, SNTB1, SOD1, SORBS2, SORD, SORL1, SOWAHC, SOX9, SPATS2L, SPCS1, SPCS2, SPG21, SPON2, SPP2, SPPL2A, SPR, SPRYD4, SPRYD7, SQLE, SQSTM1, SRA1, SRD5A1, SRM, SRP19, SRP72, SRP9, SRPK1, SRPRB, SSBP1, SSR1, SSR2, SSR3, SSU72, ST13, ST6GAL1, STAP2, STARD10, STIMATE, STK16, STMP1, STOML2, STRADB, STT3B, STUB1, STXBP6, SUB1, SUCLG1, SUCLG2, SULT1A1, SULT1A2, SULT2A1, SUMO1, SUPT4H1, SURF1, SURF4, SWI5, SYBU, SYPL1, SYVN1, TACO1, TAF11, TAF7, TAF9, TALDO1, TARS1, TAT, TATDN1, TBC1D7, TBCA, TBCC, TCEA1, TCEA3, TDO2, TDP2, TECR, TEN1, TERF1, TEX264, TEX30, TF, TFB2M, TFG, TFPI, TFR2, TGFBR3L, TGM3, THEM4, THEM6, THOC7, THOP1, THRB, THRSP, TIMCC, TIMM10, TIMM13, TIMM17A, TIMM50, TIMM8B, TIMM9, TIPRL, TKFC, TKT, TLCD1, TLCD4, TLE1, TM4SF4, TM4SF5, TM7SF2, TM9SF2, TMBIM6, TMCO1, TMED10, TMED2, TMED5, TMED7, TMED9, TMEM101, TMEM126A, TMEM141, TMEM14A, TMEM14B, TMEM14C, TMEM150A, TMEM160, TMEM161A, TMEM167A, TMEM176A, TMEM176B, TMEM177, TMEM179B, TMEM183A, TMEM192, TMEM205, TMEM208, TMEM223, TMEM230, TMEM33, TMEM41B, TMEM45B, TMEM50B, TMEM53, TMEM59, TMEM63B, TMEM64, TMEM68, TMEM70, TMEM9, TMEM97, TMEM98, TMPRSS6, TMT1A, TMT1B, TMUB1, TMX2, TNFRSF12A, TNFSF10, TOB1, TOLLIP, TOM1L1, TOMM20, TOMM22, TOMM40, TOMM5, TOMM70, TOP1MT, TOR1AIP2, TP53INP1, TPD52, TPD52L1, TPMT, TPST2, TRAF4, TRAM1, TRAP1, TRAPPC6A, TRIAP1, TRIB1, TRIB3, TRIM26, TRIM27, TRIM55, TRIQK, TRPT1, TRUB2, TSEN15, TSFM, TSKU, TSNAX, TSPAN8, TST, TSTD1, TTC1, TTC38, TTC39C, TTPA, TTR, TUBB, TUBB2A, TUFM, TUSC2, TXN, TXN2, TXNDC17, TXNDC9, TXNL1, TXNL4A, TXNRD1, TXNRD2, UAP1, UBE2B, UBE2K, UBE2V2, UBE2W, UBIAD1, UBXN2B, UCHL3, UCHL5, UFC1, UFD1, UGDH, UGP2, UGT1A1, UGT2B10, UGT2B11, UGT2B15, UGT2B17, UGT2B4, UGT2B7, UHMK1, UMPS, UPB1, UQCC2, UQCC3, UQCC5, UQCR10, UQCRB, UQCRC1, UQCRC2, UQCRFS1, UQCRH, UQCRQ, UROD, UROS, USE1, UTP23, VAPA, VARS1, VDAC1, VDAC2, VDAC3, VEGFA, VIL1, VIRMA, VKORC1, VMA12, VNN1, VPS25, VPS28, VPS52, VPS72, VTN, WBP2, WDR18, WDR46, WRNIP1, WWP1, XBP1, YARS1, YDJC, YIF1A, YIPF3, YTHDF3, ZCCHC9, ZDHHC12, ZFAND1, ZFAND3, ZFAND6, ZFHX4, ZFTRAF1, ZG16, ZHX1, ZKSCAN1, ZMPSTE24, ZNF281, ZNF593, ZNF706, ZNHIT1, ZNRD2, ZSCAN31
